Source: Rummagene, which extracts columns of genes from supplementary tables. Genes are given as human symbols even where the study used another organism, and not in the table's order.

Genes (59): ACAP1, ADH1B, ALPK3, ARID5B, ASCC2, BACH2, C1QTNF6, CAPZB, CD226, CD247, CPT1C, DIO1, FLT3, FOXO1, GLIS3, GPAM, HLA-DQA1, HSD17B13, IFIH1, IGF2BP2, IKZF4, IL2RA, INSR, IRF4, IRF5, ITPK1, LPP, MACIR, MICOS10, MTARC1, NEK6, NFATC1, NOD2, NR3C1, PDE10A, PDE4B, PDE8B, PHRF1, PNPLA3, PTPN2, RAB5C, RAD51B, RASGRP1, RGL3, RNF2, S1PR4, SERPINA1, SH2D2A, SLC17A2, SPATA13, SUGP1, TG, TLR3, TPO, TRAT1, UBAC2, ZAP70, ZNF800, ZZZ3
Column: pgen.1011947.s003.xlsx-Sheet1-Unnamed_9

Genes (46): ABHD16A, AGER, ANO9, APOM, ATAT1, BAK1, BTN1A1, BTN3A1, C2, C4A, C6orf136, CSNK2B, CYP21A2, DDAH2, FUT4, GTF2H4, H1-2, H1-4, H2AC6, H2BC4, H2BC5, H3C4, H4C8, HFE, HLA-B, HLA-DQA1, HLA-DQA2, HLA-E, HRAS, HSD17B8, HSPA1B, KIFC1, LTA, LY6G6C, MICA, MICB, NCR3, NOTCH4, POU5F1, RPS18, RXRB, TNXB, TRIM38, VARS1, VPS52, ZNF322
Column: pgen.1011947.s007.xlsx-Sheet1-S7_TWAS_Results_within_the_OTTERS_Framework_for_Identifying_Genes_Associated_with_Cirrhosis

Paper: PMC12611128
